Paper: PMC7263508
Source: Rummagene, which extracts columns of genes from supplementary tables. Genes are given as human symbols even where the study used another organism, and not in the table's order.

Column: media-1.xlsx-Section_3-Unnamed_19
Caption: points in 156 experiments from 38 independent viral infection transcriptomic datasets (figshare File F1, **section 1**)
Genes (15): AK2, RRM2, DEPDC1B, ANLN, E2F3, NUSAP1, TUBA1B, CYCS, PCNA, FANCI, MCM6, CDK1, CENPF, PCLAF, CDC6

Column: media-1.xlsx-Section_7-Unnamed_3; media-1.xlsx-Section_7-Unnamed_28
Caption: points in 156 experiments from 38 independent viral infection transcriptomic datasets (figshare File F1, **section 1**)
Genes (863): SRPK1, PBX4, HIF1A, ING2, SMARCE1, LHX4, PCGF2, REL, GATAD2B, NUP98, ZBTB10, SSRP1, KAT8, POU2F2, L3MBTL2, FOSL1, CTCFL, HDAC2, ZNF84, EGR2, SOX2, NETO2, FIP1L1, ZZZ3, SUZ12, MED12, RARB, TBL1Y, HOXC9, RPA2, TFCP2, GMEB2, GPS2, HOXB7, MPHOSPH8, CHD2, GATA2, SIX1, LHX6, PAX7, COBLL1, NFE2L2, BCOR, HAND2, CCND1, E2F6, PCGF1, FOXC1, TCF4, FOXA2, BRD2, ARNT, MEN1, NKX2-5, PBXIP1, SAP30, TCF3, JUNB, BMAL1, ZNF207, ASXL2, ZNF768, ATR, RUNX1T1, SETX, JDP2, HOXB13, BANP, RELA, KDM5D, KMT2D, ARID1B, KAT2A, AFF1, NELFE, LEO1, FOXQ1, AR, ERCC2, HOXD4, SMC3, MLLT1, DR1, NR1D1, HDAC4, PIAS1, ESRRA, SCML2, SMARCA5, PHF2, MTA2, MYH11, STAT1, BDP1, PYGO2, GATA1, HAT1, BATF, MED1, FOXP1, HOXB8, ZNF92, CAMTA1, PROX1, ATF4, ARID5B, NFATC1, NRF1, NR4A1, PCBP2, HIC1, IRF3, MTOR, U2AF1, ELF3, DPF2, ZNF532, KDM3A, HMGB2, PRDM1, POU3F2, HMGN3, SOX17, ZFX, HSF1, JMJD6, PPARG, WDR5, SUPT5H, TAF15, HNRNPUL1, RAG2, STAG1, NCAPH2, XBP1, SREBF2, BAP1, RB1, LARP7, NR1H4, STAT5A, ZBTB39, HMGA1, ASF1A, KMT2A, HNRNPK, TEAD4, CSF1R, FOXO1, RBM39, TRRAP, CDK9, MCRS1, E2F4, ZNF395, HOXB6, SVIL, EGR1, U2AF2, ARRB1, SF3B1, ZNF384, SKP2, MYC, ZC3H8, TET3, NR3C2, ARID1A, DRAP1, CDK2, HMGB1, MCM2, ZIC2, GLYR1, BCLAF1, GRHL3, EZH1, KDM5B, FOXR2, NME2, EBF3, WDHD1, SMARCB1, TERF1, CHD1, F2RL1, ELL, MEF2C, THAP11, EP300, BARX1, EED, SNAPC4, HNRNPL, ATF7, MTA3, ARID3A, NLRP2, BPTF, ELF1, EP400, SMC4, MYBL2, MED26, TP63, PAX5, GRHL1, NCOR2, TAF7, NUP153, BRD7, HIRA, BRF1, ZNF366, HNRNPLL, CDC73, RFX2, KDM5C, TOP2B, RCOR1, SKI, EZH2, FOXO4, ZFP64, NIPBL, SOD1, NOTCH1, NFIC, TCFL5, NFYA, MAX, ZBTB17, NR2F6, NUTM1, ZMYND8, ISL2, SON, NR5A1, DDIT3, MORC2, NR3C1, RBPJ, MEIS1, ZBTB48, PPARGC1A, STAT2, TBX21, MTHFD1, MAPK1, SATB1, SUPT20H, TCF12, ONECUT2, NHLH1, ELF4, PBX2, TP53, DDX11, CBX3, TOE1, CBX1, CUL4A, SAFB, ASXL1, EWSR1, NR2E3, KLF6, HOXB4, ETV6, CDK7, ARNT2, TTF2, TLE3, PRKDC, INTS3, XRN2, MAFK, TFDP1, KAT2B, GTF3C5, CBFA2T3, SALL4, KCMF1, POU2F1, SIX5, KDM6A, SP2, HOXC5, BRCA2, AHCTF1, SMARCC2, TAF3, CBX5, HECTD1, ZNF341, ZSCAN5B, CTBP2, MAPK14, SMC1A, HOXB1, SOX3, DPPA3, ZNF280D, ZMIZ1, THAP1, FOXK1, PAX6, HNF4A, RBM25, PRKCQ, GATA6, TDRD3, GTF2B, TEAD1, GFI1, MYOCD, JUN, ASH1L, TWIST1, RELB, HOXB2, MAP2K1, NCOA3, RUNX2, RUVBL2, BATF3, NAB2, CBFA2T2, SIPA1, IKZF5, SRSF1, FOXP3, MCM3, WRN, ERG, SRSF3, STAT5B, EHMT2, SRF, SETDB1, HDAC3, CHD8, IRF1, CBX2, MEPCE, HIC2, ZBTB7A, NFYC, EGFR, DNMT3A, SUPT6H, ZC3H11A, HOXD1, TOP1, KLF1, MBD2, SOX11, KDM6B, MAF, RXRA, NKX2-3, PCGF5, FOSB, CXXC1, FOXN3, TFAP4, HAND1, MBD3, OVOL2, MED25, NFKB2, RUNX3, MITF, BACH1, MYBL1, RBM22, SRSF7, PITX1, NR1H2, ID1, E2F3, CTNNB1, RBL2, MLLT3, SIRT1, DICER1, RAD21, MYOG, IRF2, FOXF1, VDR, ZNF165, PRDM14, EBF1, CEBPA, RLF, CBFB, NKX2-8, EHF, GATAD2A, CDK6, KLF5, CEBPB, ZNF143, CEBPZ, NR1I2, NCOR1, RARA, KMT2C, KDM2B, SMAD2, NOS2, NR2C2, KDM5A, AHRR, ZKSCAN1, HJURP, BRD9, PHC1, ATF3, LHX2, CBX8, SNAPC5, ZMYND11, PTEN, INO80, RNF2, STAG2, KDM4A, MEF2A, TCEA2, MAP1LC3B, CREB1, LMNB1, SIN3A, HOXC13, ZBTB2, SMN1, MAFB, GTF2I, HNF1B, PHOX2B, RFX7, CHD7, SP4, BRD1, LEF1, HBZ, FUS, SFMBT1, UBE3A, NFKBIA, SMCHD1, ZBTB44, HEXIM1, ZMYM2, ERCC6, ZHX2, STAT6, TP73, RBP1, MYF6, SP1, PAX8, IRF4, HNF4G, NOTCH3, DEAF1, NFATC2, PHIP, SPIN1, SNAPC2, HOXA9, NEUROD1, ZNF581, INSR, BCL3, HDAC8, NCOA2, OGT, HCFC1, OTX2, ZNF516, DTL, POU2AF1, NPAT, SMAD1, PADI2, KAT5, PSMD1, NCAPG2, EPAS1, E2F1, JMJD1C, PRDM11, NR1H3, WRNIP1, ZNF263, BCL10, HOXA6, TFAP2C, SLBP, MXD3, NFE2L3, BMAL2, CIC, GATA3, MECP2, ETV5, SS18, ZNF711, DNMT3B, ID4, ATF7IP, SPDEF, NFKB1, DUX4, DNMT1, KLF4, LMO2, LMNA, RBFOX2, BCL11A, HOXC11, CLOCK, XRCC5, HES5, RBBP7, TCF7L1, TP53BP1, ETS2, INTS12, TARDBP, DCP1A, SIX2, LHX5, MAF1, NR5A2, TRPS1, ASCL1, ZBTB4, PARP1, PTBP1, MAZ, ZNF76, TFEB, GATAD1, SALL3, RUNX1, HOXA4, TBX5, TFAP2A, PBX3, SMARCA2, AHR, ATF6, CRY1, INTS13, ZNF750, ICE2, CPSF3, CSNK2A1, ZNF486, ATRX, HNF1A, MECOM, GATA4, GRHL2, UBE2I, ID2, BACC1, JARID2, BHLHE40, HDAC6, TERF2, IRF8, HMBOX1, MBD4, SRPK2, E2F7, TET2, ALKBH1, PCGF6, CBX4, ZNF217, NONO, SIRT6, HOXB5, KDM3B, MDM2, SMARCA4, ZFP42, ATF2, VEZF1, WWTR1, MAFG, ID3, CBX6, FOS, AGO2, GFI1B, NFYB, GREB1, SETD1A, FXR1, MTF1, SAFB2, PITX3, BRCA1, CDX2, CDK12, JAZF1, NKX2-1, NR4A2, MEF2B, LMO1, ELF2, POU2F3, PHF6, RBL1, HEYL, METTL14, PML, TAF1, REST, CTBP1, CCND2, MSC, ETV4, CHD4, SREBF1, KMT2B, TRIM25, JUND, PRMT1, PPARA, TOP2A, CBX7, LIG4, RYBP, TCF21, SMAD4, YY1, LRWD1, CDX1, KLF15, HIVEP3, ZNF644, HNRNPH1, MIXL1, CDKN1B, SMARCA1, ERCC3, HOXD9, CSTF3, FOXM1, NR2F1, SNAPC1, L3MBTL3, PBX1, POU5F1, ZEB1, BRD4, BRF2, HOXD11, MIF, HMGN1, BACH2, YY2, BRD3, NCOA1, APC, PSMB5, LMTK3, KDM1A, CHAT, SMAD3, METTL3, CUX1, FLI1, MYB, CCNT2, ZNF639, DNA2, PCBP1, NR2F2, E2F8, CTR9, ORC2, SMAD5, LIN9, TBP, ILF3, FOXJ3, NXF1, ZNF281, MAFF, SIRT3, PSIP1, EPCAM, NANOG, GLI2, PCF11, ZNF83, ZBTB16, CREBBP, DAXX, FOXF2, HOXA11, ETS1, USF2, DDX5, PGBD5, ZEB2, ERCC8, AGO1, EOMES, NELFA, ICE1, ZNF12, CARM1, HHEX, PIAS4, DYRK1A, FOXJ2, CEBPD, RUVBL1, SPI1, GABPA, SFPQ, ELK3, SP140, TRIM24, TAF2, HOXA5, LDB1, ORC1, KLF13, XRCC4, MYCN, PLAG1, SRCAP, TRIM28, BRPF3, ELK1, ARID3B, MYOD1, NEUROD2, MAML3, ESR1, RBBP5, HINFP, FXR2, PDX1, BCL6, MLXIP, BRAF, TAL1, YEATS4, TFAM, SOX8, CIITA, TBL1XR1, CCAR2, PRAME, RFX5, FANCD2, DOT1L, NFAT5, TET1, CCNT1, ZBTB33, AFF4, MXI1, HNRNPC, FOXA1, STAT3, ZNF274, CNOT3, ASH2L, SMARCC1, NKX6-1, ETV1, YAP1, STAT4, USF1, FOXH1, NKX3-1, DMRT2, HEY2, MBD3L2, YBX1, ALYREF, IRX2, MYF5, MAML1, KAT7, FGFR1, TSC1, ZBTB24, IRF9, NFE2L1, CTCF, ATF1, SUMO2, TBX2, PRPF4, ALKBH3, RAD51, SNRNP70, PGR, ARID2, NCOA4, NCAPG, TLX1, TCF7L2, SUMO1, USP7, CRTC2, ING5, BCL11B, HOXA13, GTF2F1, RORC, PRMT5, ELL2, CHD3, FERD3L, UBP1, SOX9, ZFHX4, CDK8, ISL1, SAG, BMI1, HOXD13, RAG1, RING1, PAF1, SRSF9, ELK4, HDAC1, WIZ, E2F2, HES4, HOXC8, KDM4C, FOXP2, SNAI2, CDCA5, DMC1, ZSCAN5A, KLF11, PHF8, UBTF, PALB2, IRF5, CASP8AP2, LYL1, IKZF1, SRSF4, FOSL2, HEY1

Column: media-1.xlsx-Section_11-Section_11_Literature-curated_epithelial_to_mesenchymal_transition_genes
Caption: points in 156 experiments from 38 independent viral infection transcriptomic datasets (figshare File F1, **section 1**)
Genes (337): LRP6, ITGB4, YBX1, CDX2, PTK2, EDN1, LEFTY1, LOXL2, GSN, FLT1, VTN, MSN, BIRC2, CTNNBIP1, CCN5, BCL2L1, HSPA4, TCF3, NUMB, CTBP1, NOG, DDR2, MRTFB, GREM1, TM4SF5, ITGA5, RHOA, SEMA3E, ROCK1, VWCE, KL, STK11, POSTN, BRAF, CTNNB1, CAV1, TP53, TGFBR1, MAPK3, MAPK1, JAK2, FGF1, ATM, TNC, MTA1, SIM2, SMAD4, HMGA2, RGCC, NRP2, PDE4A, ENG, GRIN1, TCF21, ILK, KLF6, LATS1, TWIST1, HS6ST2, TBX3, MAP2K1, YY1, EDNRA, NOTCH2, AXIN1, TP73, PRDX1, PRKCE, MYC, GMNN, SHH, SRF, PAX2, MGAT3, AR, ITGA6, LIMS1, RAC1, PKP3, VSNL1, EGFR, MUC1, MMP7, RNF111, MAPK7, MMP3, LAMA5, PDGFB, EPAS1, NFIC, MUC2, SPP1, SDC2, MDK, ST14, PCMT1, STAT5A, BMP7, STAT3, CDH1, ACVR1, TEAD1, FHL2, CLU, CDH2, SP1, TNF, PTPN14, ETV4, SPRR2A, ROR2, VDR, BCL2, FSCN1, ELF5, MMP13, MMP2, HDGF, MAP3K3, ZBTB33, SOX9, ID1, KRT19, HSPB2, PTHLH, FOXM1, ANPEP, SEMA7A, PRSS8, BMI1, OCLN, THBD, HRAS, CXCR4, CAMK1D, ESR1, SRC, MST1R, CSK, RDX, BMP2, ZEB1, PROM1, ZFYVE9, SMAD7, SCRIB, IL18, PIK3CA, WNT5A, MUC16, JAG2, CDKN1B, TFCP2, HOXB7, CXCL5, NDRG1, HIF1A, STAT5B, SMAD2, FGFR2, EGR1, LAMA1, JAG1, MTA3, TMPRSS4, KLK6, TGM2, HGF, CCN6, FN1, LIMA1, AXL, MMP14, YWHAZ, TBX20, MAPK14, CCN2, CMTM8, ECT2, DAB2, MTDH, ERF, HNF4A, VIM, GSK3B, MSX2, KIT, PTN, TBX2, BOP1, ERBB2, PARD3, PAK1, FGFR1, IGF1R, SEMA4C, LOX, YAP1, GAB2, WWTR1, MCAM, IDH1, MET, MAGED1, CD44, PHLDA1, FGF2, ROCK2, TGFB2, PDPN, VCAN, FOSL1, RUNX3, WT1, HS3ST3B1, CBR1, SMAD3, FBLN5, TGFBR3, GSK3A, SNAI1, TXNIP, KLF8, HOXB9, HMGB1, EPB41L5, ZNF217, WNT3A, GATA3, ITGB3, NOTCH1, MAP3K4, CLDN4, HSPB1, PTGS2, FOXA1, TRPS1, LOXL3, EIF5A2, SDC1, TIAM1, KRAS, KHDRBS1, HDAC6, KLF4, DNAJB6, LYPD3, SON, TGFA, CCN1, AGER, HOXA10, NCSTN, SLC39A6, CDKN2A, ANXA1, FOXQ1, PLAUR, L1CAM, SNW1, LEF1, BMP4, DLX4, SNAI2, AURKA, NF1, PTPRZ1, KCNH1, NFKB1, FSCN2, ITGB1, GIPC2, FOXC1, CDH13, GLRX, MUC4, AMHR2, WNT1, WNT6, S100A4, AKT1, PPARG, ADAM17, COL8A1, TCF7, VEGFA, COL8A2, SFTPC, CXCL16, HSP90AA1, EZH2, PAG1, CLDN1, AXIN2, HAS2, RGS3, LEP, LETMD1, IL1B, DDX5, HPGD, CD274, HMOX1, TCF4, PIN1, HMGB3, SMAD9, CXCL12, MYCN, IDH2, MMP9, HPSE, ZYX, HBEGF, DAPK1, SIX1, IGFBP3, MAPK8, EGF, TGFB3, PARP1, TGFB1, RAF1, EPO, MAP3K7, PRKCA, PLXND1, LCN2, ZEB2, CTSZ, ERBIN, TIMP1, ELL3, IL6R, TGFB1I1, MARVELD3, ID2
